Paper: PMC12402202
Gene lists read by software from the paper's tables and supplementary files (Rummagene). Names were converted to human gene symbols, whatever the organism studied; row order is not kept.

Column: 44318_2025_506_MOESM1_ESM.xlsx-Sheet1-Unnamed_1
Genes (37): MAPK8IP2, AP3B2, NRSN1, HRH3, SYT5, SPTBN4, MMP24, BSN, TTC9B, HPCA, KCNH4, SCRT2, SVOP, EPHA10, CACNG2, LHFPL5, KCNB1, CPLX1, SYP, GNG4, CLVS1, BICDL1, DNER, DISP2, PGBD5, CPNE9, OPRM1, XKR7, FAM163B, RUNDC3A, MARCHF4, CCDC92B, KCNC1, UNC13A, NSG2, SEC14L5, CPLX2

Column: 44318_2025_506_MOESM1_ESM.xlsx-Sheet1-Unnamed_2
Genes (38): DNER, BICDL1, KCNB1, TTC9B, CPLX1, BSN, FAM163B, LHFPL5, MMP24, SVOP, SCRT2, EPHA10, SPTBN4, GNG4, SCRT1, HRH3, SEC14L5, CPNE9, CPLX2, DISP2, RUNDC3A, HPCA, XKR7, MAPK8IP2, KCNC1, CCDC92B, AP3B2, NRSN1, SYP, SYT5, PGBD5, OPRM1, UNC13A, MARCHF4, KCNH4, NSG2, CLVS1, CACNG2

Column: 44318_2025_506_MOESM5_ESM.xlsx-EV1-ensembl_ID
Genes (1391): GRID2IP, SLC7A4, PADI2, SPTB, ADGRB1, ANXA1, MB21D2, COX4I2, TLR7, HRH3, PROX1, ITGA4, COL14A1, LRRK2, LHX8, KCTD19, IER5L, KLHDC7B, NXT2, DLGAP3, SLC35F1, IRX6, CACNG5, PRICKLE1, MIP, GRIK3, SVIL, CRTAC1, GNG3, ID4, CDKN2D, SCN1B, SIX1, COMP, TAFA5, SNAI1, VSIG2, SUPT20HL2, SLC16A14, TTR, DBP, NOTCH1, SRRM3, ARHGEF16, PIK3AP1, SRPX2, GSTM4, PCP4L1, CCDC27, C5orf46, C6orf132, OSGIN1, TCEAL2, HRCT1, VWA5B2, FAM163B, RAB38, NEFM, ABCA1, ADAMTS5, PPP1R3B, CLMP, DEPP1, GPRC5A, ELAVL4, PDE3A, KRT15, VIM, COL16A1, CACNG1, DCLK1, PDK4, PHF21B, ALPK2, CCN1, SDC4, CHST1, OTUD7A, HS3ST3B1, MYBPC3, TMEM221, SEPTIN8, TLR1, SERINC4, LMTK1, FUT9, BHLHA15, RFTN1, PDE4D, THSD4, PGBD5, MAN2C1, FOXM1, OVGP1, DCN, B3GALT1, BASP1, ADCY5, SFRP5, MIOX, PLEKHA5, SHISA7, EMX2, TG, CORO2B, LMO3, PLBD1, CPNE9, ATP1B1, RTBDN, IGF2, MEGF6, LRRTM2, RHBDD1, HLX, NRCAM, ZNF333, HMX3, SNAI2, NDUFS2, MASP2, COL19A1, CCDC92B, USP13, LMO4, VAMP5, AK5, TXNIP, ARHGEF9, PXDC1, ID2, TUBA3C, OSBPL3, FSTL4, CACNA2D3, IBA57, TMEM158, HK3, CAMK2N2, ST6GAL2, ADAMTS10, LRSAM1, MYH15, MGARP, MYO10, ZSCAN1, MAFA, KRT17, CORIN, ITGB5, ITSN2, POU3F2, FOXD1, MYLK3, MPPED2, ERVMER34-1, SOAT2, VGF, SMAGP, MFAP4, POU3F3, ADAMTS17, CER1, TMIE, NR3C2, SLCO2A1, KIF19, GPBAR1, SLITRK3, INSM1, ABAT, BCAT2, TYRP1, GNAO1, MTCL3, LMAN1L, MYO15A, ZNF404, GREM2, DLX3, HOXD10, CATSPER1, NEXMIF, CITED4, GFPT2, NKD1, GJA1, ILK, SEL1L3, FGF19, KCNB1, NEUROD1, TCERG1L, TEKT2, CACNA1B, MAF, ACP3, GPR160, FLRT3, SLC6A17, C3orf70, TIMP3, DYNLT4, FGFBP2, ARHGAP6, F11R, FGFRL1, PHLDA3, CUX2, GDF15, TLR6, S100A5, PVALEF, IFITM2, SPON1, ULBP3, HHIPL2, ST8SIA3, SLC16A12, SLC29A1, TRIM56, ESRRG, CENPVL3, SPATA12, EPS8, SHANK1, LPIN1, ABCA12, ADAMTS8, NMNAT2, GDPD3, SYPL2, HGF, MAPK8IP2, GAREM2, PPP1R1B, PCDHGA7, SERTM2, TPPP, TMEM145, NKAIN1, SYNM, FAT1, B3GNT4, CALHM5, GPR162, RUNX1T1, GPR68, PHLDA1, HNMT, LRFN1, KIAA1755, STX1A, ANKRD34B, IL20RA, P3H2, IGFBP6, MTMR8, QPCT, DNAJB5, GAS2L2, LRRC8B, THEM5, PLLP, H2BC21, ELFN2, GCNT4, LIX1, LINGO1, SCGN, GNG8, CPLX3, RIMKLA, ADAMTS2, SHISA9, PRR16, ISYNA1, SLC16A10, NSG2, TGFBI, KRT19, LRRC70, GABRA3, NRG1, FAM181B, FOSB, KCNK13, GDF6, EPAS1, AADACL4, DPYD, TMEM74, TBX18, ENDOD1, S100A16, HEG1, PCDH1, DUSP10, MINK1, KCNH7, ADAM23, RARB, SERPINE3, DENND3, TRHDE, CCL2, TSPAN7, HAPLN2, TNFSF9, NPPA, CDKN1A, INSM2, C11orf87, GRIA2, ITGA5, BGN, MRGPRE, CRMP1, SHISA2, F2RL1, DMRTA2, BEND4, SGK2, KLF1, PDE6C, TBC1D26, MTUS1, DEPTOR, BSCL2, OLFM2, CDKL5, DHX58, APLNR, ODAM, FBN1, PPP1R3C, TENT5A, SYT5, FADS6, GMCL2, C1orf105, PTN, MAPK11, DLX5, NGF, CTSK, AKAP5, FOXA3, GFRA3, ACSM4, ATP10A, SLC22A31, DES, PAPPA2, TUBB8, FOXN4, RTL1, RIMS2, CBFA2T3, SYT4, C7, SHLD1, PRDM8, PHYHIPL, MAML3, WNT7B, KIAA1217, SHISAL1, TRNP1, SLC6A15, THSD7B, SHB, CFAP184, CAPN13, PTGER2, OR1J1, APCDD1, RETREG1, GNPNAT1, OLFM1, SFRP1, LRRK1, PDE6A, NEURL1, MPP4, SHD, ARC, NRSN1, C1QTNF2, ERVH48-1, CHAC1, NAP1L3, GLIPR1, HMCN1, ZFR2, SLCO1A2, SOSTDC1, FLRT1, ATAD3C, RELN, ARPP21, SULT1C4, GPR88, TNFRSF25, RASGEF1C, RAB6D, S100A10, MTCL1, OTOR, TCF15, UNC5CL, RARA, WNT8B, SSC5D, DRC1, TTLL2, PHACTR3, ATP2B3, MYCL, PPM1J, RBM47, YPEL3, PCDH10, NKX1-2, SOX9, EPHA10, SDK2, AKAP12, WBP2NL, FRMD4B, NRXN2, CHN1, SLITRK5, TTC9B, CXCL12, FUT7, CDC42BPG, SLITRK6, CSMD2, PLIN5, GNG11, SYT9, CCDC177, SMIM3, LATS2, SKOR2, CDX1, DSCAML1, SSTR2, PROX2, PTPRR, AGRP, ZNF804A, EMP1, SHC3, NCCRP1, F3, TXK, PTGIR, NEBL, ZBTB2, SLC32A1, EPPK1, NOVA2, SLC7A14, S100A11, KIF12, MAP3K21, DISP3, GPR158, NIPAL1, NCKAP5, SCN2B, FAM241A, DUSP2, SPATA31H1, GPC5, COL3A1, ASB14, C5AR1, CYGB, CCDC141, ISM1, RHOJ, SAMD11, IGSF5, CFAP74, APOLD1, FER1L5, GUCY1A1, ASCL1, NUAK1, LCNL1, CTNS, TNFRSF10A, BICDL1, CCKAR, PDZRN3, MARCHF3, ZNF860, PGBDF, SMIM32, C1QL3, LEF1, ARHGDIG, TEX15, SYT17, MC1R, MAP3K15, ANKRD65, GABRD, SPATA46, UBA7, INHBE, LEPR, PLXNA4, PRLHR, CRACR2A, CCDC7, DISP2, ARRDC4, ATP4A, CDYL2, TMSB4X, BTBD19, CILP, SOHLH2, SPHK1, GRIN3A, GPRIN2, IGDCC3, TEX19, XKR7, FJX1, CFAP65, EGR3, RASEF, TNFRSF1B, COXFA4L2, CLEC18B, HEYL, PDIA2, TACR2, LGI3, RCOR2, ICAM2, OPRM1, ERBB3, AQP10, MSTN, TP53BP2, FLT1, EMILIN2, ENPEP, RAPGEF6, FAM228A, EXOC3L4, SLC35F3, GAD1, FOXI3, GRB14, CELSR1, GRIA3, TMEM132E, RAB3C, PDLIM1, HOXC5, EPS15L1, SLC2A12, INA, LRRC8C, TUBB3, CYB561, TOX2, BTN1A1, KCNIP4, VSIG10L, BHMT, STON2, TMEM35A, SLC5A5, SCD, IRF6, WIPF3, TMEM278, KCNJ2, AGAP3, LPAR3, DHRS3, CD8A, CDH2, MYOD1, ATP13A4, KIF1A, GBP1, SLC1A1, FAM89A, NT5C1A, FAT2, COL1A2, H2AC6, CCDC152, SUSD2, SVEP1, MDGA1, TRPM8, TMEM178B, TMEM37, BRINP1, AMPD3, PDZD7, CALCB, FOXC1, SLC22A4, ZNF492, REP15, DRGX, SAXO5, PLXDC1, RET, PLN, DLG3, CAPN12, PTGER3, S100A3, CDHR1, SLC9A1, PLCL1, FRMD5, BHLHE41, WDR1, GJB5, PRPH, WNT10A, SMIM18, CHRM1, FSTL3, TNS3, IGFBPL1, PITX3, AKAP6, ULBP2, HCN4, UNC5D, YPEL2, PRRT4, SLIT1, RPS3, WIF1, GJC2, FGF7, UBE2QL1, DAND5, MAFB, ACHE, TLR3, TAS1R1, ADAMTSL2, RGS2, DKK2, FLNA, ADRA2B, NPAS1, PXDNL, PRLR, LRRTM1, ABCA4, PID1, DCBLD2, ASIC1, ADAM19, HSPB8, PTGDS, SMTNL1, CDK5R2, ALG3, CABLES1, TECTA, ACTG1, RDH10, RAX, DRICH1, CPNE8, IGLON5, ASPDH, TNFRSF12A, JAG1, NTS, ENTREP1, PTGS1, H4C8, FST, HOXC11, TMT1B, TRABD2A, CDH20, LOX, PLXDC2, APOH, NSG1, UBE4B, COG6, SMIM10L2B, TLL2, TRIB2, PKN1, GPRIN3, KSR2, RIMBP3, PNMA2, CELF5, KCNH4, FRK, ZNF99, PRDM6, ITGA9, SLC30A3, LHX9, CACNG4, H2BC4, ERCC6, ABCC3, PLEK2, HS3ST5, WTIP, SEMA5B, CGN, MYH9, RAB3A, APOB, MYMK, SLC7A5, PRCD, POU4F1, SIGLEC15, MYH4, LINGO3, NOX3, CLCN5, TMEM163, MAN1A1, TRABD2B, ZNF703, SGK1, SKOR1, SYNGR4, TNK2, COLEC12, SLCO4A1, BAHCC1, S1PR3, ATCAY, CLMN, AQP1, TM4SF4, RAB27B, ABCC9, DPYSL5, JPH2, EPN3, FOXE1, GAL, MAP2K6, EFCAB9, KCNK3, CHD5, MYO1H, FAM222A, ENC1, MAT1A, TTC39B, BCL2, DNAH9, BDKRB2, LHFPL4, ERI1, TESMIN, GBE1, ADM, PKHD1, MAP3K5, FAM43A, OR2B6, PERCC1, STC2, ICAM1, ANXA2, MMP16, CPLX2, HOGA1, TACC2, CCDC8, HECTD2, CXXC4, TBC1D1, SV2C, WNK2, TCF7, SH3TC2, RASD2, KLF5, ITPRID2, S100A13, CAPNS2, SCMH1, H2AC13, EGR4, RGS16, ZNF467, CLDN20, GALNT6, NMI, H2AC12, PLEKHD1, VEGFD, NHSL2, EPX, DBX2, HAND1, DCAF4L1, HMX2, TSHZ3, CHGB, GADD45B, ZNF835, CAVIN1, CLCN3, IMPG2, CAPN6, STIM2, SPATS2L, CACNG2, KLF2, TMEM200B, KCNC1, PTX3, NCAN, MTNR1A, UPK2, COX6B2, SPTBN4, ITGA3, CYREN, NXPH3, GABRG3, RAG1, LUM, SCG2, SH3RF1, MNMIP1, WNT16, LEAP2, ZNF626, TMEM200C, NRTN, ARHGAP36, RTL9, MYH1, BRINP3, IFIT2, TNC, SLCO4C1, GPR39, DIRAS2, PPL, SCNN1D, C2orf66, NPR1, FBLN5, VN1R1, PCDH15, SOX14, KCNA3, TEKT5, AP3B2, OPRD1, SLC6A6, FHL3, PRRT2, CFP, VSTM2L, WNT6, RASL11A, COL6A6, ITGB8, C20orf203, TVP23A, ZNF233, SLC6A11, CYP2E1, TULP2, CARD10, NXPH2, LCP1, COL20A1, ZNF662, GATA5, ANXA3, SORCS3, DLK1, GNAS, MOXD1, TNNI3, MRC1, CORO6, GATA2, C10orf67, CACNA2D2, NUP62CL, UNC13A, RNFT2, RASGRP2, H3C10, DBH, ZNF208, SPOCK1, AS3MT, GPER1, NEUROG2, ZDHHC11, NYAP2, PDE5A, CYS1, HR, ELL2, FUOM, PIEZO1, SELENOF, NOS2, AQP5, BMP7, PLPP3, KCNA2, HHIPL1, BCL6B, MBL2, GIP, MBP, SYNGR1, RIMS3, EPHA8, IL17RD, GALNT4, DUOX1, RIMBP2, SYNJ2, ALPK3, PABPC5, LRRC55, ZNF718, TFCP2L1, CDKN2A, LMNTD1, SPTBN5, STYXL2, BRINP2, MMP14, NPFFR1, ITM2A, GFRA2, LAMB3, TPBGL, ADAMTS20, SLC18A3, C19orf18, PRR5L, AOPEP, USP18, SEMA6B, EPHX4, MGAT4A, TNFAIP6, TNFRSF9, TLX2, SRRM4, TIMP1, SERTAD1, FRMD6, MAML2, FRMPD3, PLEKHA7, H3C8, ADARB2, ZNF558, VTN, CACNG7, AMN, KCNIP1, TMEFF1, DPT, EVA1B, ADAMTS3, SVOP, TP53I3, AMIGO1, HAS2, POU4F2, SMAD1, CDH15, FAM13A, PCDH7, HS3ST2, CREB3L1, TLCD3B, TRHR, PZP, ARHGAP9, LYPD1, ISG15, HCRTR1, CLVS1, APLN, CCNA1, GRID1, SGCG, DCLK3, KCNK9, LANCL2, GNG4, MAGEC2, TENT5C, KCNQ3, COL23A1, ANOS1, PTPRH, RGS9, S100A4, KLHL14, ANGPTL7, APOL4, RELB, WDFY4, KCTD12, PDZD2, DIO3, CAVIN2, H3C6, KCNF1, WNT5A, TMEM237, SP5, GBP2, RNF111, ANKRD1, GDF7, BMP6, SAP25, C1QL1, NTNG2, CLDN9, LMTK3, MSX1, RAB33A, ASIC4, PRKAB2, POU2AF2, ZBTB8A, ZCCHC8, PCDH9, MROH2B, SPSB1, RTL5, ANK2, FAM131B, C10orf71, LBH, FNDC3A, BDNF, ACTG2, GIPR, LRRC4, NPTX1, DBX1, MEIS2, BRD9, KIFC3, GOLGA7B, DGKI, NRIP1, CCBE1, VPREB3, BBC3, CPA1, HSPA12A, MRTFA, SYP, SCHIP1, SENP6, BAMBI, SERPINI1, RTN4RL1, CAMK1G, SIX6, WNT9A, DNER, PLEKHH2, DNAJB13, AFAP1, TRIM29, ADCY8, PAIP2B, SYN2, TSEN15, CGB7, PROKR2, ADARB1, H3C4, GDF10, EMILIN3, GRIP2, FOSL2, MYO7B, CAPN8, KLHL24, FAM124A, CRACDL, SUSD4, NALF2, SEMA5A, CLIC3, ZNF679, PIPOX, MARCHF11, SIPA1L2, ARHGAP45, NUAK2, HS3ST3A1, HKDC1, MICALL2, LAMP5, FUT5, WSCD2, LHFPL5, PCDH17, VSTM2A, MOB3B, PROKR1, SPTSSB, ITPR3, B3GNT7, TGFB1, GIPC3, CSTF3, PTTG1IP2, GPR61, TRIB1, HOXD1, KANK3, ALLC, SOCS1, CYB5R2, AGBL1, FZD8, DPYSL3, COL10A1, POPDC2, CFAP61, NPTX2, PAM, TTN, RAB36, TMEM151B, XK, FLNB, STUM, KRT86, JPH3, CNN2, AJAP1, LEFTY1, PCDHB2, FGF14, NAT2, LGI4, ERICH3, PSD2, SERTM1, UNC13D, CHRNA9, FAM167A, ZNF423, PRSS53, MAP6, MINAR2, HMCN2, TRIM7, UCP1, ALCAM, AK7, MAP1LC3C, ZNF727, GOLGA6L7, LBX2, NRK, CD47, ATOH8, FGL2, CCL7, HAVCR2, C12orf75, NT5E, DCC, GUCA1B, PHLPP2, GCH1, BIRC3, GPRC5C, PIN4, LHFPL3, CRISPLD2, C2orf72, MYH8, RBM24, SMPD3, ELAPOR1, ID1, SLC8A2, SERPINE1, STMN2, ACOX2, PAPPA, CCDC80, TNFRSF21, ELFN1, PNPLA3, FAM78B, PLEKHA6, TAS2R4, CFAP68, H2AC11, KCNJ12, ADORA1, CBLN2, ACE, EPHB1, CFAP251, SEMA3D, EFCC1, CNTN3, F8, PAPOLA, SH3RF3, KIRREL1, ICAM5, DNHD1, DDIT4L, PLXNC1, DTX1, PDE7B, INHBA, IGFBP4, MRPL55, KCNH8, EGLN3, TBC1D4, ADAMTS15, ART4, MGAT3, GEM, SLC7A11, DUSP9, PRSS8, PKD1L1, SIPA1L1, VWA5A, HPCA, EXT1, CELSR2, VAT1L, CPED1, H2BC11, BSN, CLIC2, RTN1, CSRNP1, LAYN, VWF, KCNJ11, ENPP6, GRHL1, CREG2, AIG1, MYOZ2, DGKK, LRFN2, AARD, CD4, WNT11, BOK, DKK3, SLC35D3, CYP27A1, FAM81A, SUSD5, GLB1L3, SNTB1, HTRA1, LRP1B, HBEGF, PLXNA2, SHISA3, PSD3, NUDT11, LINGO4, DDIT4, TMEM178A, CITED2, SEMA3A, DOCK5, AQP2, ZNF732, HTR6, CD72, CALY, IQGAP2, MMP24, CFLAR, CEBPD, CABP7, AZGP1, TLR5, IGDCC4, CCSER1, CASQ1, AGRN, MLNR, SPINK4, KCNMA1, ERRFI1, CRLF1, MYH13, FOS, TMEM151A, LCN15, ADRA2A, MARCHF4, TM4SF1, HS2ST1, ZDHHC22, AQP3, MAGEC1, RPS6KL1, CNTNAP3, SERPINA5, PBX1, H2BC12, UPB1, KANK4, KCNJ8, SOCS3, DRAXIN, C16orf86, DLG2, THBS2, UNC5A, CPLX1, OVCH2, LYPD3, RBP3, GBP4, SCRT2, NEFL, NGFR, ALK, USH2A, TRIL, UAP1L1, VSTM4, PTCHD4, TEKT3, ASB18, AGAP9, PMEPA1, OTULINL, CFH, ZNF565, PDZD4, PRR18, IL13RA2, USB1, SIX2, FZD4, NMUR1, CRYBG2, XKRX, QRICH2, ALKAL2, VSIR, TRIM59, TAS2R5, FEV
